Gene lists read by software from the paper's tables and supplementary files (Rummagene). Names were converted to human gene symbols, whatever the organism studied; row order is not kept.

Genes (11): SBDS, DDX41, CEBPA, ANKRD26, WAS, GATA2, BLM, RUNX1, ETV6, SRP72, MPL
Column: v1.xml-Table_IV-Gene_s

Paper: PMC4798888
